Paper: PMC5349457
Gene lists read by software from the paper's tables and supplementary files (Rummagene). Names were converted to human gene symbols, whatever the organism studied; row order is not kept.

Column: pone.0173082.s004.xlsx-Upstream_analysis_Mammary-Upstream_Regulator
Caption: mammary tissue uncovered by Ingenuity Pathway Analysis (IPA) are reported in Fig 3 and **S4 File**  Ingenuity Pathway Analysis results of enriched pathways, functions, and upstream regulators.(XLSX)  Click here for additional data file
Genes (287): ABCB4, ACACA, ACKR3, ACLY, AGT, AHR, AKT1, ALDH1A2, ALDH2, AMBN, AP2B1, AP3B1, APOB, APOE, APP, AQP1, AR, ARHGDIG, ARID5B, ATF4, ATN1, AZGP1, BCAR3, BDKRB1, BIRC5, BMP2, BMP7, BRD2, BSG, CAV1, CCKBR, CCL18, CCN2, CCN5, CD38, CDH1, CDH4, CDKN1C, CDKN2A, CEBPB, CHI3L1, CIP2A, CLCN3, CLDN7, COL18A1, COL1A2, COL4A3, COL7A1, CR1L, CSNK2A1, CTBP1, CTNNB1, CYP2J2, DCN, DDI2, DES, DIO3, DOT1L, DSP, EDN1, EDNRA, EEF2K, EGF, EGFR, EIF2AK3, EIF4G2, EMP2, ENPP2, ENTPD5, ERBB2, ERBB3, ERG, ERN1, ESR1, ETV4, ETV5, EZH2, EZR, F2, F7, FABP4, FAM3B, FAS, FBLN5, FBN1, FBXO32, FBXW7, FGF2, FGF3, FHL2, FN1, FOLR1, FOS, FOSB, FOXA2, FOXC2, GAL3ST1, GDF2, GDNF, GFPT1, GLI1, GLIS2, GNA12, GNE, GNRH2, H2AZ1, HAS2, HGF, HIC1, HIF1A, HIF3A, HNF4A, HNRNPAB, HOXA10, HOXA9, HOXB5, HOXD10, HOXD3, HOXD8, HRAS, HSPA9, HTT, IDH1, IFNG, IFRD1, IGF1, IGF1R, IGF2BP1, IKZF1, IL1B, IL2, IL3, IL5, INHA, INHBB, INS, IRS1, IRS2, ITGA9, ITGB3, JUN, KITLG, KLF2, KMT2D, KRAS, LAMC1, LAMC2, LIMS1, LIMS2, LIPE, LOX, LPXN, LRRC8C, MAP2K1, MAP3K1, MAPK11, MBD2, MECOM, MECP2, MED28, MEDAG, MGAT5, MGP, MIA, MLLT3, MLXIP, MRTFA, MRTFB, MSTN, MSX2, MTPN, MUC4, MXI1, MYC, MYCN, MYOD1, MYOG, MZF1, NCOA6, NFKBIA, NHERF1, NKX2-1, NME1, NMNAT1, NOTCH1, NR1D2, NR3C1, NREP, OGA, OSM, PARP2, PAX3, PBK, PDGFB, PDGFC, PGR, PKD1, PKN1, PLAG1, PLCD3, PLN, POSTN, PPARG, PPM1A, PPP2R2A, PPP2R5B, PRKAG3, PRKAR1A, PRKG1, PRL, PRLR, PSEN1, PSMB9, PTGES, PTH, PTK2, RAB1B, RAF1, RB1, RET, RETSAT, RHOJ, RLN1, ROCK2, ROR2, S1PR2, SCUBE3, SEMA7A, SF1, SFTPA1, SGK1, SH3KBP1, SHH, SIX1, SIX5, SKIL, SLC12A2, SLC29A1, SLC2A1, SMAD3, SMAD4, SMAD7, SMARCA4, SNAI1, SNAI2, SP1, SP3, SPARC, SPDEF, SPTLC2, SRC, STAT4, SUZ12, SYVN1, TAF4, TAS1R3, TFAP2A, TGFB1, TGFB2, TGFB3, TGFBR2, THRB, TIMP3, TNF, TP53, TP63, TRIB3, TRIM24, TRPC1, TWIST1, VEGFA, VGLL3, VHL, VIM, WNT1, WNT10B, WNT3A, WNT6, WT1, XBP1, XDH, YY1, ZAP70, ZBED1, ZDHHC2, ZFYVE9, ZNF91

Column: pone.0173082.s006.xlsx-Sheet1-Name
Caption: LPL were analyzed to compare with the microarray data. Primer-pairs sequences are reported in **S6 File**  Primer-pairs sequences for Real-Time PCR analysis.(XLSX)  Click here for additional data file
Genes (12): ABCG2, ACOX1, APOB, C3, CSN2, FABP3, FABP4, LPL, PEX5, POLR2H, S100A10, SELL
